Paper: PMC12885952
Gene lists read by software from the paper's tables and supplementary files (Rummagene). Names were converted to human gene symbols, whatever the organism studied; row order is not kept.

Column: 41388_2026_3687_MOESM1_ESM.xlsx-Table1-O-GlcNAcylation_proteins-Unnamed_2
Genes (417): A2M ABCB1 ABCB6 ABCC2 ABI3BP ACTG1 AGFG1 AGRN AHSG ALB ALMS1 ALYREF ANK3 ANKHD1-EIF4EBP3 ANKRD17 ANO6 APOH ARID4B ASPH ASXL2 ATF7IP ATG9A ATN1 ATP13A3 ATP5F1C ATXN2 BAP1 BCLAF1 BEST4 BLK BOD1L1 BPTF BSG BUB3 C1QBP CALML5 CAPRIN1 CAVIN2 CBLN4 CC2D1A CCAR1 CD109 CD63 CD68 CD70 CFAP47 CHD1L CHL1 CIT CKAP4 CLCN3 CLTC CLU CNTNAP1 COL5A2 CORO1C CSF2RA CTSC CXXC1 DAG1 DBN1 DCD DCDC1 DDX1 DDX21 DDX6 DHX9 DIDO1 DIS3L DNAH11 DNAI7 DNER DPM1 DSC1 DSG1 ECE1 EEF1G EEF2 EFHD2 EGFR EIF4A1 EMILIN2 EMP3 ENG EWSR1 EXOSC10 F2 F5 FAM184B FAU FBL FKBP1B FLG2 FLVCR1 FMOD FMR1 FN1 FTSJ3 FUS FXR1 FXR2 G3BP2 GALNT5 GATAD1 GLG1 GNL3 GNPAT GOLGA3 GYPB H3C1 H3C15 HACD3 HADHA HCFC1 HEATR1 HIVEP1 HNRNPA0 HNRNPF HNRNPL HRNR HSD3B7 HSP90AB1 HSPD1 HYDIN HYOU1 IGF2R ILF2 ILF3 INPP5J IPO7 IQGAP1 ITFG1 ITGA1 ITGA6 ITGAV ITGB1 ITGB5 JMJD1C JUP KANSL1 KANSL3 KDM5A KHDRBS1 KIF23 KPNA2 KPNB1 KRABD1 KRT1 KRT10 KRT14 KRT16 KRT18 KRT19 KRT2 KRT5 KRT8 KRT85 KRT9 LAMA1 LAMB1 LAMB2 LAMC1 LAMP1 LAMP2 LARP1 LDHB LGALS3BP LGMN LIMA1 LIMK1 LMF2 LNPEP LRP1 LRP8 LRRC59 LRRC8A LUM LUZP1 M6PR MADD MAGEB2 MAGI1 MAGT1 MAP3K11 MAP4 MAP7 MCRS1 MEST MET MGAT5 MPZL1 MRC2 MUC19 MYH14 MYH9 MYO1C MYO6 NAT10 NAV2 NCAM2 NCSTN NDUFS7 NES NONO NOP2 NOTCH1 NOTCH3 NPC1 NPM1 NRCAM NSD3 NUCLEOLIN NUFIP2 NUP153 NUP205 NUP50 NUP54 NUP58 NUP62 NUP88 NUP93 NUP98 OGT OLFML2A OR1A1 OSBPL2 PACS1 PARP1 PARP6 PBXIP1 PDGFRB PHB2 PHC3 PHF12 PIEZO1 PIP PLAUR PLEC PLPP1 PLPP2 PLS3 POGZ POU2F1 PPL PPM1B PPP1R12A PPP1R13B PRG4 PRNP PROCR PRPF8 PRRC1 PRRC2C PSAP PTBP1 PTGFRN PTPRG PTPRJ PXDN PZP QSER1 QSOX2 RAB11FIP2 RAE1 RAN RBBP5 RBM26 RBM27 RNH1 RPL10A RPL12 RPL13 RPL13A RPL14 RPL15 RPL18 RPL18A RPL19 RPL21 RPL23 RPL31 RPL32 RPL4 RPL5 RPL6 RPL8 RPL9 RPS10 RPS11 RPS13 RPS16 RPS18 RPS23 RPS26 RPS29 RPS3 RPS3A RPS5 RPS6 RPS7 RPS8 RPS9 RRBP1 RRP12 RSL1D1 RTCB RTRAF RUVBL1 RUVBL2 S100A9 SAP130 SCARA5 SCYL2 SEC13 SEC23A SEC23B SEC23IP SEC24A SEC24B SEC24C SEC31A SERPINE2 SERPINF2 SETD1A SF1 SFPQ SIN3A SIN3B SLC11A2 SLC12A2 SLC12A4 SLC12A7 SLC15A4 SLC17A5 SLC1A4 SLC1A5 SLC23A2 SLC25A11 SLC25A3 SLC25A6 SLC26A2 SLC29A1 SLC29A2 SLC2A1 SLC2A13 SLC30A1 SLC31A1 SLC36A1 SLC38A1 SLC38A2 SLC39A10 SLC39A6 SLC39A8 SLC3A2 SLC4A7 SLC67A2 SLC6A6 SLC7A1 SLC7A11 SLC7A2 SLC9A6 SMARCA2 SMARCA4 SMCHD1 SNRNP200 SNRPE SP1 SPECC1 SPTBN1 SRRM1 SRSF2 SSH2 STIM2 SUPT16H SURF4 SVIL SYNCRIP SYPL1 TAF15 TBC1D21 TCERG1 TCN2 TFPI2 TFRC THBS1 TIAM2 TIMP1 TINF2 TM4SF1 TMCO1 TMEM165 TMTC3 TNXB TOP1 TOP2A TOP2B TPRA1 TRPM1 TSLIG3A TSLIG3B TUBA1C UBAP2 UBAP2L UBTF UGT8 UPF1 VASN VTN WDR5 WNK1 WNK2 XPO1 XYLT1 YWHAQ ZBTB7B ZFR ZNF207

Column: 41388_2026_3687_MOESM3_ESM.xlsx-proteinGroups-Table_S3-POM121-IP-MS
Genes (540): ACADVL ACLY ACTN4 ACTR2 ADIRF AGR2 AHCY AHI1 AHNAK AHNAK2 AK1 ALB ALDH1A1 ALDOA ANP32B ANXA1 ANXA3 ANXA5 APOC3 ARCN1 ARF4 ARHGDIA ARPC2 ARPC5 ASS1 ATP1A1 ATP5F1A ATP5F1B ATP5IF1 ATP5ME ATP5PF ATP6V1A BANF1 BLMH BTF3L4 BUB3 C1orf35 CACYBP CALML5 CALR CALU CAND1 CANX CAP1 CAPG CAPN1 CAPN2 CAPNS1 CAPRIN1 CAPZB CASP14 CAST CAT CAV1 CAVIN1 CBX3 CCDC69 CCT2 CCT3 CCT4 CCT5 CCT7 CCT8 CD151 CD44 CD63 CDC42 CDH17 CDSN CFL1 CHCHD3 CKAP4 CKB CLIC1 CLTC CNBP COL6A2 COL6A3 CORO1A CORO1B COX17 COX5B CRYAB CS CSE1L CSTA CSTB CTNNA1 CTNNB1 CTNND1 CTTN CYC1 CYCS DAP DARS1 DBI DCD DDX17 DDX21 DDX41 DDX5 DHX9 DNAH5 DNAJA1 DNAJB1 DNAJB11 DNAJC19 DNASE2 DPYSL2 DPYSL3 DSC1 DSG1 DSG4 DSP DSTN DUT DYNC1H1 EEF1D EEF1G EEF2 EIF2S1 EIF2S2 EIF3F EIF3L EIF4A3 EIF4B EIF4H EIF6 ELAVL1 ENO1 ERH ESD ETF1 ETFB FABP5 FASN FAU FBLL1 FLG FLG2 FLNA FLNB FMNL2 FN1 FSCN1 FTH1 G3BP1 G6PD GANAB GAPDH GLUL GMPS GNAI2 GNG5 GOT1 GOT2 GPI GPX5 GRN GSDMA GSN GSTP1 GUCY1A2 GUK1 H1-2 H1-5 H2BC13 H4C1 HADHA HARS1 HEPHL1 HES2 HGS HMGA1 HMGB2 HNRNPA0 HNRNPA2B1 HNRNPA3 HNRNPAB HNRNPD HNRNPDL HNRNPF HNRNPH3 HNRNPK HNRNPM HNRNPU HPRT1 HRNR HSP90AA1 HSP90AB1 HSP90B1 HSPA2 HSPA4 HSPA5 HSPA8 HSPA9 HSPB1 HSPD1 HSPH1 HYOU1 IDH1 ILF3 IMMT IMPDH2 INF2 IPO7 IQGAP1 ISG15 ITGB4 JPT1 JUP KATNAL2 KCTD17 KCTD2 KCTD5 KIF11 KPNB1 KPRP KRT1 KRT10 KRT14 KRT16 KRT17 KRT18 KRT19 KRT2 KRT20 KRT3 KRT31 KRT32 KRT33A KRT33B KRT34 KRT35 KRT36 KRT5 KRT6A KRT6B KRT7 KRT72 KRT75 KRT77 KRT78 KRT8 KRT80 KRT82 KRT83 KRT85 KRT9 KRTAP7-1 LAD1 LAMP1 LASP1 LDHA LDHB LGALS1 LGALS3 LGALS7 LGALSL LIMCH1 LMNA LMNB1 LRRC15 LRRC59 MACROH2A1 MAP4 MAPRE1 MARCKS MARCKSL1 MAT2A MATR3 MDH1 MDH2 MGST1 MIF MORC4 MRPL12 MSN MTHFD1 MTPN MVP MYCBP MYH10 MYH11 MYH9 MYL6 MYO6 MYOF NAMPT NANS NAP1L4 NCCRP1 NME1 NNT NONO NOP56 NPM1 NQO1 NUCLEOLIN OAT P4HB PA2G4 PABPN1 PAFAH1B3 PAG1 PAICS PARP4 PCBP1 PCNA PDIA3 PDIA4 PDIA6 PEBP1 PFDN1 PFKP PFN1 PGAM5 PGD PGK1 PGLS PGRMC1 PHB1 PHB2 PHGDH PITRM1 PKM PKP1 PKP3 PLEC PLIN3 PLP2 POC1B POF1B PPA1 PPIA PPIB PPP2R1A PRDX1 PRDX2 PRDX4 PRDX5 PRDX6 PRKCSH PRMT1 PRMT5 PRSS3 PSAP PSMA3 PSMA5 PSMA6 PSMB5 PSMB6 PSMC1 PSMC3 PSMD14 PSMD2 PSMD7 PSME1 PTMA PTMS PYGB RAB14 RAB7A RACK1 RAN RANBP1 RARS1 RBM39 RBP1 RCN2 REEP5 RNASET2 RNH1 RP9 RPL10A RPL11 RPL12 RPL13 RPL14 RPL15 RPL18 RPL18A RPL19 RPL21 RPL22 RPL22L1 RPL23 RPL23A RPL24 RPL27 RPL27A RPL28 RPL29 RPL3 RPL30 RPL32 RPL34 RPL35 RPL35A RPL36 RPL37A RPL38 RPL4 RPL5 RPL6 RPL7 RPL7A RPL8 RPL9 RPLP2 RPN1 RPS11 RPS12 RPS13 RPS14 RPS15A RPS16 RPS17 RPS18 RPS19 RPS2 RPS20 RPS23 RPS25 RPS28 RPS29 RPS3 RPS3A RPS6 RPS8 RPS9 RPSA RSL1D1 RTN3 RTN4 RUFY1 RUVBL1 RUVBL2 S100A10 S100A13 S100A14 S100A16 S100A3 S100A4 S100A6 S100A7 S100A8 S100A9 S100P SBSN SDF2L1 SEC61B SELENBP1 SERBP1 SERPINB5 SERPINH1 SF3A3 SF3B2 SFN SFPQ SH3BGRL3 SLC12A7 SLC25A3 SNRPD2 SNRPD3 SNU13 SPAG17 SPTAN1 SPTBN1 SRSF1 SRSF3 SRSF7 SSB SSR4 STIP1 STK38 STMN1 STX5 SUB1 SUGT1 SYPL1 TAGLN2 TALDO1 TBCB TCHH TCP1 TECR TES TGM3 TGM6 THRAP3 TKT TLN1 TMED10 TMEM109 TMPO TMSB10 TMSB4X TOMM34 TPD52L2 TPI1 TPM1 TPM3 TPM4 TRIM21 TRIM28 TRIM29 TSFM TTLL7 TUBAL3 TUBB2A TUBB3 TUBB6 TUFM TWF2 TXN TXNDC17 U2AF2 UBA1 UBE2M UQCRC1 UQCRC2 USP33 VAT1 VCL VCP VDAC1 VDAC2 VDAC3 VIM WDR1 WDR43 XRCC5 XRCC6 YWHAB YWHAE YWHAG YWHAH YWHAQ YWHAZ
